Source: Rummagene, which extracts columns of genes from supplementary tables. Genes are given as human symbols even where the study used another organism, and not in the table's order.

Genes (8): ATP5PF, F10, F11, F12, F2, F3, F7, F8
Column: polymers-15-01355.nxml--PCL_Concentration
Caption: due to the increase in the viscosity of the solution, which is shown in **Table 4**  Viscosity of PVA/PCL solutionsF7F10F11F12F15

Paper: PMC10057071
